Paper: PMC3987666
Gene lists read by software from the paper's tables and supplementary files (Rummagene). Names were converted to human gene symbols, whatever the organism studied; row order is not kept.

Column: v1.xml-Table_II-Genesymbol
Genes (9): OAS1, OASL, IRF9, IFI44, ISG15, CXCL10, RIGI, IFIT1, IFIT2
